Paper: PMC7031648
Source: Rummagene, which extracts columns of genes from supplementary tables. Genes are given as human symbols even where the study used another organism, and not in the table's order.

Column: SCT3-9-364.nxml--Categories_function
Caption: hormone receptor (GHR). These genes participate in the focal adhesion‐PI3K‐Akt‐mTOR‐signaling and energy/metabolic pathways (Table **2**)  Focal adhesion, proliferation, and energy‐related gene expression in AMD and normal individual iPSC‐derived RPE cellsMeanCACNA1DFOXO1EGFRLAMA5TRPV4FGF14FN1GHR
Genes (14): C1S, APOE, ICAM1, CRYAA, CRYAB, VEGFA, C5, CFI, C1R, CFH, APP, C3, VTN, TIMP3

Column: SCT3-9-364.nxml--Gene_symbol
Genes (8): FOXO1, TRPV4, CACNA1D, FGF14, LAMA5, GHR, EGFR, FN1

Column: SCT3-9-364-s005.docx-0-Antibody
Caption: summary of antibodies used in this study is provided in the Supplemental Material (Table **S2**)  Supplemental Table 2 List of antibodies used for iPSC and RPE cell markers  Click here for additional data file
Genes (5): TJP1, SOX2, POU5F1, RLBP1, RPE65

Column: SCT3-9-364-s006.docx-0-Supplemental_Table_3_RPE_marker_gene_expression_in_normal_and_AMD_iPSC-derived_RPE_cells
Caption: lines.29, 40, 41 Given the TER, high expression of claudin‐3 and claudin‐19 (Supplemental Table **S3**)  Supplemental Table 3 RPE marker gene expression in normal and AMD iPSC‐derived RPE cells  Click here for additional data file
Genes (10): CLDN3, CRX, RPE65, MERTK, PMEL, CLDN19, LAMP2, PDPN, PITPNA, ARMC9

Column: SCT3-9-364-s008.docx-0-Supplemental_Table_5_Complement-related_gene_expression_in_normal_and_AMD_iPSC-derived_RPE_cells_cultured_on_nitrite-modified_ECM
Caption: H (CFH) (Figure 5). Additional information regarding complement‐related gene is provided as Supplemental Table **S5**  Supplemental Table 5 Complement‐related gene expression in normal and AMD iPSC‐derived RPE cells cultured on nitrite‐modified ECM  Click here for additional data file
Genes (22): C5AR1, C4A, C1S, C1QL3, C1QL1, C3, C1QC, CFHR3, CD46, C1R, C1QBP, C1RL, CFHR1, CFHR2, CFH, C8B, C2, C3AR1, C4B, CFHR4, CFHR5, CFB
